Source: Rummagene, which extracts columns of genes from supplementary tables. Genes are given as human symbols even where the study used another organism, and not in the table's order.

Genes (2327): COL14A1, MEF2C, BTN3A2, ARL6IP5, NOS1, RC3H2, CD3G, TREM1, IFIH1, THBS2, CCDC80, DIPK2B, NR2E1, FGF18, ROR1, HLA-DQA1, ARRB2, PDGFA, FBLN2, CRISPLD2, TMEM150B, PRF1, GIMAP6, TANK, ENG, FSTL3, IL7R, ARHGAP6, USHBP1, GGT5, SPARC, NRG4, CETP, PDCD1, IL18, INPP5D, TGFBR3, VNN2, INHA, MIA, CKLF, PPARA, MAP7D1, VIPR1, CDH1, TTC24, UBXN1, INHBB, FBP1, BPHL, COL1A1, CD34, SEMA6C, FPR3, SLCO2B1, IFI6, IFI44L, ACTA2, SORT1, ACO1, RNASE1, GIPR, DUOXA1, GPIHBP1, P2RX1, SLA2, UCN, HSPA6, HLA-DMB, HK3, FAM3C, ALB, LRP1, ACVRL1, TOR2A, PEG3, PPP3CC, RBP7, APOD, PTPRM, MAP2K2, IGF1R, RTKN2, NRG2, ARID5A, SCG2, CALCB, CD70, DPP8, PAK6, ADCYAP1R1, KCNJ8, DKK2, DUOX1, HMOX1, SP100, INHBC, CD200R1, CTHRC1, RAPGEF6, NR4A2, MMRN2, ITGA4, SRC, ACAP1, NOS2, HSD11B1, RAD54L2, COL8A1, SLC17A9, DIXDC1, PECAM1, GAST, DPEP1, GUCY1A2, TIMD4, EPCAM, BECN1, ACHE, CCL14, RNF125, HAVCR2, IFNGR1, TACR1, CD74, PIK3AP1, TNFSF8, HPGD, IL20RB, IL13RA2, SEMA4D, LAX1, RABEP1, FLI1, TNFRSF1B, PROC, IFFO1, PRLHR, ICOS, FGFR1, FAT4, BST2, GZMB, HSPA1A, GMPR, RNASE7, SIGLEC10, FGF8, SIRPB2, CALCR, FCRLA, LBP, SIRPB1, NID2, TNFRSF10D, CPA3, SEC24A, MASP2, RGL4, GNLY, ELANE, GATM, IL20RA, MSRB3, SEMA3G, HLA-DRA, UBR1, CMTM4, CD160, TYROBP, PCDHGA12, PTPRB, RUFY4, PRKCB, OGFR, NR1I2, FAM171B, KLK7, EPO, RASAL3, LOXL2, FCRL6, SFTPA2, SGCD, S100A13, OPRL1, CLOCK, GDF15, TOX, HCK, CSF2RB, GPC6, PF4V1, ABCD2, CD200, TLR4, MGAT5, ZC3H12D, SIGLEC12, DCHS1, EDAR, SFRP2, CD53, PAG1, AMIGO3, TSPAN32, SBDS, NOD2, ALOXE3, NFYB, GALR3, SLC40A1, PPM1H, PTGDR, SLC45A3, NT5E, HERPUD1, PABPC5, P2RY13, BATF3, CCL28, MFAP4, MAP3K14, SEMA3E, LAMA2, SLC29A3, IGSF6, GUCY1A1, PDE1B, DBH, ENPP4, SPN, PTGDS, COL5A2, SIGLEC8, CASP3, IL17RB, CASS4, HFE, DOCK2, TESC, FHL5, BCL10, KLHDC10, GLIS3, FLT3, CR1L, TCN2, SLAMF1, PSMB8, SEMA3A, CILK1, SLC34A2, AGAP2, MGP, CRTAM, FBLN5, STAB1, ITGA1, MAPK8, TNFSF14, MC1R, CXCL14, MFAP3, CCL26, ULBP2, LGR4, AEN, TNFAIP3, LTF, TNFSF12, TNFSF4, ECSCR, STAT4, CYP1B1, BTK, MRC1, GDF11, TNFSF18, RFXAP, ITGA5, TNFRSF13C, SCN7A, DENND1C, CD163, FCER2, PCDH18, CTF1, ADM2, MX1, COL18A1, DAB2, REL, DSP, IKZF1, CCL2, CXCL10, E2F5, BHLHA15, NFKBIE, HIPK3, PLXNA1, CXCR5, CXCL3, CD27, TAPBPL, CD8B, RAET1E, SUSD3, DHRS9, RAET1G, SPI1, LAIR1, SOX17, EMILIN2, IL18R1, PREX2, NR2F2, ANTXR2, IL1R1, PATL2, ITGB1, PTPN11, SERINC5, ARRDC5, CXCL2, FERMT3, CAMP, NPY, CD79A, RAB20, VIPR2, ARHGEF15, EGF, TPSAB1, MITF, RORB, ZNF366, TGM2, PDE6G, FGF20, FGF14, LGI2, IGF2, C7, LYZ, COXFA4L3, SECTM1, RNF222, PRKAR2A, NCCRP1, DMKN, PTPRC, CREB3L1, MMP25, CLEC11A, ACSL5, MED13L, RHOA, GLP1R, SNAI3, OAS1, ST3GAL2, PGLYRP1, PPP1R13L, SMAP2, APOBEC3A, ANGPTL1, ATE1, RARG, P2RY14, PLXNA3, KLHL23, TIMP2, TREML1, ADAMTS5, NBEA, MPO, ANGPTL4, PVR, PILRA, PMP2, CD68, HLA-A, SEC24D, IL17RD, NPPC, PRKAR2B, ACSS3, OLR1, CD1C, SERPING1, CCL4L2, PALM2AKAP2, EPS8, RAB8B, CAMK4, NRP2, ETV7, RIF1, MRPL27, EDNRA, STAT3, GFI1, NFAM1, TAOK1, SLIT1, COL6A3, TNFRSF1A, SHC4, CHUK, CD1E, IGF2R, BATF, TAP2, ANGPT1, ESRRG, MRPS12, OTOA, MCOLN2, PSMD8, TNIK, GBGT1, MAOB, SEMA4C, STARD13, NR3C1, ISG15, HERC6, LILRA6, DOK5, KCNT2, EDA, TNFRSF25, ABCC9, TMEM140, EDN3, FGD5, ANGPTL7, KLRC3, EDNRB, SOCS1, LYVE1, OGFRL1, RGS18, IL2RA, MYCT1, PTPRCAP, ADIPOR1, CYLD, FAM107A, ZNF423, CD226, NPR3, PATZ1, TRPC4AP, LILRB5, INHBE, EVI2A, PYY, ADPRH, SKAP1, LILRB2, JAG1, TSHZ3, VASH1, CD33, TRAF3IP3, LAPTM5, GREM2, CD81, TGM1, CDH20, JUND, SEMA6D, CHST2, EBF1, TYK2, IRF5, EFEMP2, SKIC2, ANKRD17, SASH3, ZC3HAV1L, GBP5, LAT2, ITGA8, LRRC32, SPARCL1, XCL2, ULBP1, TMEM273, FCGR2B, TSPAN4, TTC21B, VENTX, RAB33A, SEMA5A, NR2C2, INSL3, CCN4, STAT1, TFEC, ANGPT4, JUP, ISG20, SEMA4B, IFI27, POU2F2, WAS, APOL6, RASGRP4, CSGALNACT2, DENND2A, SLC18A2, CARD8, SEMA6B, CTLA4, GPR157, PTX3, BPI, FLT1, RAB39B, PTGS2, CSF1R, KCNK6, DEFA1B, FGD3, GPR174, ESRRA, NLRC3, SDC3, CSRP1, RHOH, BNC2, FIGNL2, BIRC6, GPR84, NOX1, INMT, GIMAP2, ZBP1, ADRB2, TBXAS1, RCSD1, ADAMTS16, TUBB3, FGF9, IFI35, MRO, TCL1A, HLA-G, ARHGAP31, ASRGL1, RAMP3, BST1, DOCK11, NR2E3, GLP2R, FGF7, SVOPL, PLXNA2, IFIT2, CMTM5, LCN2, FUCA1, CCL4, IFNAR1, ASXL3, QRFP, SDS, PDGFC, COL1A2, CD248, SNTB1, CREBL2, INHBA, ESR2, C4A, IKBKG, VPREB3, TCEAL7, VSIG4, GJA5, GASK1B, ST3GAL5, RCAN2, JAM2, RHOJ, HIC1, AP1S2, PRKG1, B3GAT1, SH3BP2, TCIRG1, CLDN4, IFI30, NR1H2, IL1R2, IL3RA, BMPR1A, ARHGEF37, PIK3R1, LTB, FIBIN, GMIP, CXCR2, PAK2, DACT3, GNG2, FCGR3B, IL6, CCR2, SOCS3, S1PR2, LYN, DOCK4, IL1RN, ANTXR1, HLA-E, C1orf162, CDH11, TPSB2, ENTPD1, AGTR1, CRABP1, POSTN, SERPINF1, CLEC3B, LIFR, MYO1G, UBA7, PLEK2, NTM, ARRB1, ENO3, P2RX7, COL11A1, MRPS21, MRPL55, ANKRD44, FCER1A, GALM, PLEKHO1, ADRA2A, STAP1, MAN1A2, BMP2K, CXCR1, PREX1, ADAMTS12, CHRD, PDE3B, ISG20L2, AKNA, DNAH8, PTCRA, JAK1, CCL3, SARDH, C5, FMNL3, ITGB2, IL33, TPSG1, LGALS9, CD80, RAB42, NPPB, PRTG, CXCL5, NFKB1, CLEC4A, CHRNA6, NODAL, IRF8, ADAMTS10, IL21R, SALL2, CD40LG, LSAMP, NAIP, ADAM28, FGF11, ZNF835, RELA, ANO6, ISLR, RAC2, CCDC141, UNC5C, BRAF, PDGFRA, BMP4, S100A11, EHD2, NR1I3, SULT2B1, HSPA5, AZGP1, RAB37, ABCA8, GZMH, DOK6, SCML4, SLPI, C1orf116, IL15, TMEM170B, TNFSF13, FASLG, APOC1, CLIC3, TAC1, IL33R, PLA2G7, NEDD4, SCARF2, MALT1, REST, GIMAP4, LCN10, ASGR2, MXD1, CD300LB, MCHR1, PSMC3, FKBP11, SPATA13, AKAP5, TMSB4Y, PKP3, HSPA2, SCTR, LILRA5, UCN2, CCDC102B, CXCL6, LEFTY1, MR1, LPXN, PTN, CD58, DCN, PLA2G2A, IRF7, MICAL2, KDR, MMP12, EPS8L1, HNMT, IL12RB1, MSR1, PTGER1, TBXA2R, PLXNA4, SBNO1, CMTM8, NHLRC2, SNRPF, THRB, NFATC2, SH2B3, MAVS, CXCR3, C16orf54, RUNX3, PLXDC1, IQGAP2, HDGF, PPIA, RABEP2, JMY, MMP1, APBB2, PKD2L1, CYBB, S100A10, ESRRB, KLRC2, NCR3, MEI1, USP51, RBP4, PMCH, MAP4K1, PCSK1, ENDOU, KCNMB1, LTBP2, AIM2, ABCA9, CPVL, PTGFR, S100A2, CCDC69, TMEM79, B2M, TSLP, ADRM1, DDR2, APOBEC3F, HMGB1, LIF, GRIN3A, HTR3A, ESAM, ESR1, IFI44, CIROZ, FCGR3A, CCK, TRIM5, PPP1R16B, XAF1, LRSAM1, FGF2, GDF9, RASL12, S100A12, EOMES, BGN, RNF166, NFKBID, PLCL2, SECISBP2L, SDC1, HLA-C, EGFR, SSTR3, CD2, PLA2G2D, ELAVL1, CRLF3, FAM177B, CLEC5A, P2RX5, LTBR, GPRIN3, MAPK1, FGF5, TLR5, PGM5, SELPLG, BEX5, RASSF2, ARHGAP22, CD48, CCL19, GJB5, ALOX5AP, PRAM1, NCF2, MMP16, CD52, PIK3CD, TNFRSF10A, KLHL6, PSPN, FILIP1L, TXK, LYPD5, JAM3, BRD8, PLCB4, RNF180, ILK, NCK2, TGFBR2, HTRA3, FCGR2A, CTSS, FLVCR2, GPBAR1, KLRK1, BANK1, S100A1, NR2F1, OAS3, PARP15, CCL22, HPGDS, CD5, SH2D5, CCL7, CDK15, PTH1R, CAT, MC4R, SULT1C4, CELA1, LIG3, LILRB3, IL17RA, ESM1, ARHGAP4, CX3CL1, PNMA2, CPNE5, RGS1, ACTN1, CTSZ, ZNF660, LOXL3, VCAN, SP110, CCL3L1, GLRX, APOBEC3G, CD96, ATP10A, CD93, HEYL, RIN3, MANF, EPOR, BID, FN1, ZBTB32, EBI3, SNX20, NFATC4, RCN3, KCTD12, IL18BP, CLEC10A, SULF1, BATF2, NUDT6, VGLL3, PSME3, LATS2, RASGRP3, ABI3, NMB, RASSF4, KCND2, TSPAN11, ROBO1, MAP3K2, SHC3, LPAR4, ST6GALNAC3, CRH, JAK2, GDF6, PTGER2, PRELP, GAS7, AZU1, APLNR, CACNA2D4, RNASE2, IKBKB, MAP2K1, P2RX4, NAP1L3, BMP8A, FCGBP, LY96, GPR82, GRP, ABCB1, SLA, CTSK, SOD1, BIN2, PLXNC1, TRIM27, SAA2, TPT1, ADM, CD163L1, SPON1, ARHGAP25, EVI2B, PSMD10, NPR1, SFTPD, TEC, PDE1A, FRZB, CEACAM19, PROK2, CMTM7, ROBO2, NLRX1, ZNF804A, IKZF3, ADAMTS14, TGFB1, NRXN3, JAK3, IFITM3, IL4I1, CD247, LILRB4, CARD11, SDCBP2, NR1D2, WFDC2, NIBAN3, BCL3, TAP1, RORC, GLT8D2, DSC1, TNS3, OSCAR, MMP3, TNFSF11, DOK3, EIF2AK2, LMTK2, KMO, BMP8B, TARP, STXBP6, IL1B, FABP5, PCOLCE, S100A6, IL36R, ADAMTS9, ABI3BP, ANKRD22, ENPP3, VAV3, LMBR1, GATA1, TSHR, SRGN, RXRG, FZD4, ADAMTSL2, PAK3, ARTN, TUBB6, FGL2, MFRP, NFATC3, GZMK, TLR3, BMP1, BCL6B, PLAUR, ZEB2, CDH5, MED13, STRN, SIGLEC14, TIFAB, VTN, STAB2, PVRIG, FABP3, USP12, FMNL1, FSCN1, LILRA1, SPAG4, CRABP2, RAI2, SSC5D, PDGFB, RENBP, IL17RE, GLIPR2, ITGAL, COTL1, IRAG1, CMKLR1, PTGIS, HSPA1B, CCR5, NR1H3, VWF, FCER1G, HTRA4, KCNJ10, PPP1R9A, HLA-F, ATP8B4, APOBEC3H, HS3ST1, CRYBB1, RLN1, ECM2, JAKMIP1, CDH6, PDCD1LG2, ACVR1, DOK1, IL25, IL27RA, ACE, FMOD, PADI2, SCUBE3, SLC7A7, PLIN3, C1QC, ADCY4, ITGB7, GIMAP8, SPOCK2, TMEM119, CD300E, CD19, ANKRD55, ICOSLG, TNFRSF4, UBASH3A, S100P, VDR, NFKB2, ADAMTS2, SPIB, OVOL1, NR6A1, BMPR2, NEO1, DACT1, TFR2, CR1, ACVR1C, GATA2, CIBAR2, PDGFRL, NCF1, KLRD1, TTBK2, SEMA3D, STC1, PTHLH, KCNA3, CD1A, PTK2, DDX17, PTPN22, EDN1, BLNK, SEMA7A, AFF3, AGRP, BHLHE41, SCEL, NGFR, TNIP3, CD1D, IL27, KITLG, IL10RA, PLSCR1, NCF4, CTSW, C19orf38, VEGFA, PLD4, NAMPT, TGFB3, TRANK1, PDYN, C8G, PRKCQ, CSF1, GYPC, FCGR1A, CBLB, TNFRSF9, LGALS2, CD300LF, SLC22A17, COL6A6, ZMYND15, CTSO, TRPV2, NENF, KLRG1, COL6A2, CD320, CCRL2, FICD, GPR137B, LIMS1, ICAM3, CD8A, CDK4, C2, CHP2, PPARD, DES, PCSK2, CD300A, PSMD5, SDSL, RAC1, CDNF, TIMM50, BMP3, AGER, HSP90AA1, GNS, CELF2, DOCK8, ERAP1, NLRC4, LEP, TNFRSF10C, SLCO5A1, FAM3D, SH2D1B, CDC42, ECD, SHC1, MS4A7, IL9R, PPFIA2, ADIPOR2, TK2, PRDX1, SYK, LILRA4, FABP6, CNRIP1, PLVAP, KLKB1, CCL8, TENT5C, PRKCA, SLIT2, TAFA5, PPP3R1, RIMKLA, SLC6A12, CCL27, CRLF1, CD40, TNFAIP6, LANCL1, STAC3, AVPR2, CD3E, NRP1, DUSP16, DOCK10, FGFR3, MFNG, PSME1, FSTL1, TRAF1, VMO1, FABP7, NPPA, TIGIT, PML, PARP12, ADAM8, ST6GAL1, PGR, MAN1C1, TRH, GATA3, NLRC5, BMP7, ALDH1A1, LEFTY2, F2R, IL17RC, KLHL11, ACVR2A, GPR17, RARA, KLRB1, TLR2, KIR2DL4, ZDHHC20, NPFF, TGFBRAP1, SCGB3A1, GBP4, HLA-DOB, DNAJC5B, ANGPTL2, TAPBP, TG, HLA-DPA1, CNFN, HLA-DRB5, MYO7A, SELENBP1, FYN, ACVR1B, PDF, CYFIP2, PLCG2, RGS5, CXCR4, MCHR2, HSPA4, FCAR, CEACAM21, AOC3, GSDMA, AOAH, CLEC4G, CERKL, PTPRO, PPM1M, TIE1, INSR, TMEM229B, CD6, ZNF827, ZNF831, SSTR5, UBXN11, NHSL2, NALF1, FURIN, NMBR, RTP4, CHIT1, MPL, NR2C1, SYTL3, STC2, XCL1, COL12A1, LTBP4, SGIP1, SLC25A45, NIPAL4, PSTPIP1, FAM78A, CORO1A, F13A1, LY86, ST8SIA4, BTLA, TXLNA, SH2D3C, IL17C, GAL, PLTP, TIPE2, SLC15A3, TBX21, TMEM106A, RFX5, XKR8, NR2F6, PIP4K2A, PLA1A, CHN1, PDE3A, DHX58, CMTM2, SLC11A1, CCR3, S100A14, SEMA6A, TNFSF9, CORT, C1QA, COL5A1, CMTM1, ANGPTL5, APLN, PBX4, CACNA2D2, LTB4R2, RORA, FAS, CCL17, C6orf132, FPR1, SOX5, PHACTR1, CD300C, PSAP, CD22, ITGAM, APOM, TNFSF13B, IDO1, LY9, ZFPM2, PSMB9, TMIGD2, PSMD13, TYMP, TMEM176A, TGFA, GJA4, PGRMC2, KIF21B, KLRC1, PFDN2, XBP1, NFKBIZ, CD86, TPK1, BTC, FCGRT, CD4, LILRA2, EED, MX2, OAS2, CARD9, RELB, IRF9, SAMD3, AREG, SIGLEC1, CCL20, SEMA3F, DMBT1, GJB2, ZNF215, UNC13D, TINAGL1, GPR65, CFP, COLEC10, FCGR2C, LTC4S, NFATC1, IFIT3, KLRC4, CD3D, SAMSN1, ACTG1, ZC3HAV1, ST3GAL6, GIMAP7, MLPH, S1PR1, PLCL1, LTA, PTPRJ, CGB7, ATP2A3, NEGR1, LTBP1, GDF10, INS-IGF2, CDC42SE2, AKAP12, TLR1, PIK3CB, BTN3A1, CXCL9, ZNF683, PDIA3, KRAS, FABP4, RXFP1, PSMD14, HTR2A, DAAM2, STK17B, NOVA2, PARVG, OSGIN1, HSPA1L, GBP1, FCN1, CLEC4D, IL17B, STARD8, IGF1, ZBTB10, LTB4R, TRPV3, TNFSF12-TNFSF13, CLEC4E, MS4A4A, TAGAP, PF4, PTGER4, UHMK1, CHAC1, IL10, IL32, MGAT4A, LGMN, RNASE3, ROCK2, ITGA2B, HNF4G, ENOX1, SST, GNA15, HECW2, TPM2, ANXA6, HEPHL1, CPXM1, PLAU, VGF, ROBO4, APOL3, C1QTNF7, PLCB2, ITM2A, CD79B, TFRC, ARHGDIB, GJB3, CD36, EDA2R, AP3B1, ADAR, NFKBIA, CALR, SHC2, BDNF, TMEM204, FNIP2, CRIM1, CSMD2, PIK3CG, PCDH17, CLIC2, MBNL3, TM6SF1, PSMC6, ALPK2, GZMM, CYP27A1, FAP, PDZK1IP1, VAV2, MYEF2, IRF1, GAB3, NKG7, SOD3, PPBP, COL3A1, SELL, JUN, APBB1IP, CNTF, SAMD9L, SSTR2, NGF, BEND5, SHE, HMSD, ATP5MJ, DDX60, GMFB, GPR55, OLFML2B, TMSB15B, HAPLN3, IL11RA, BMP6, PDZRN3, NOX4, NR1D1, ZNF521, IFIT5, FAM13C, ERAP2, CTTNBP2, MYO1F, WARS1, GPR35, FBXL7, PLXNB2, NTF4, SLC1A7, NLRP3, CCL18, IL12A, NOD1, IPCEF1, SEMA4G, LMOD1, CPZ, PIK3R3, PTK2B, CHGA, CCL25, SLIT3, CXCL12, GGT1, KCNN4, LRCH2, H2AC11, AKT2, BMP5, TGFB2, FKBP7, GTF2A1, PIK3R5, TNNT2, OMD, PDE4B, MXRA8, PTPN7, MS4A6A, FGR, UBD, FLT3LG, PSMC4, CLIP3, LHB, TNFRSF6B, HDC, PRLR, TNN, DUSP4, AIMP1, ENPEP, ICAM1, PTAFR, OLFML3, IL7, COL4A2, CDKL5, DDI2, DMXL2, GIPC3, TNC, CCNT1, DOK2, VPS37D, EMILIN1, TNFRSF19, CDH3, SFN, MDK, CCR1, CLEC1A, PSMB10, NTNG2, PSMD4, KIAA1549, GNG11, VCAM1, ROBO3, ITGAV, CXCL13, GPR4, HRH2, ABCC4, TNFRSF14, MAPK3, ZNF469, PLAAT4, ZAP70, ERP27, GSK3B, GNRH1, AIF1, PSMD7, PSME2, PLXND1, CCL23, OSM, HBEGF, BHLHE22, ADAM12, IL24, CD14, TCF7L2, RGPD1, MSTN, PUS10, TMSB15A, SULT1C2, GIMAP1, CYBA, S100A8, RAPGEF2, SLAMF7, NFYA, EFTUD2, MNDA, PCDH12, IRF3, LRRC15, LAT, RDH12, IL15RA, CSPG5, CXCR6, FCRL5, ADRB1, INSL5, EBF2, TGFBR1, WIPF1, NFAT5, MMP14, CMPK2, CALCRL, TNFRSF18, PIK3CA, EMCN, GPR171, CLEC9A, SDC4, TMC8, CYSLTR1, GPI, ITGAX, OTULINL, ARHGAP9, TMPRSS6, CISH, PDGFRB, SOS2, NMI, MASP1, S100A9, LSP1, SYNE1, RSAD2, HLA-DPB1, GRN, APOC2, HSPA8, PRTN3, DPEP2, CYTIP, ERN1, IGSF21, TIMP3, CD302, SKIC3, RASGRF2, SERPIND1, POMC, CD274, TEK, DLC1, MACF1, C1orf54, CLCF1, P2RY10, FBXO6, PRDX2, PLEKHM3, MAGEL2, ADCYAP1, LIME1, NRTN, IL18RAP, SLC39A2, ARSB, LEAP2, SPNS3, P2RY8, CST7, SELP, ZKSCAN1, GFRA3, IL1A, KIT, CRHR2, PAK4, NOTCH4, FGD2, NR4A3, SLC49A3, ACTA1, CER1, IL31RA, WNT2, RAC3, DCK, RNASE6, GPC5, GPR141, DLL4, PRKCG, SAA1, N4BP2L1, CANX, ZNF80, RASSF5, MUC4, GPR34, CHRDL1, IL22RA1, NFKBIB, TMEM26, TBC1D10C, TLR10, ABCA6, ZYX, CALB2, RBP5, TNFRSF11A, AKT1, LATS1, LAP3, FGFR4, HSPA12B, TNF, KCNN3, TRIM22, CSK, CSF2RA, F5, IL16, MMP9, SH2D1A, CLEC12A, KIAA1755, MICB, ASXL2, IGSF10, UMODL1, GRAP, NDP, ITGA9, ADAMTS4, MVP, NR4A1, CILP, HSP90AB1, P4HA3, UBE2L6, LST1, NAALADL1, CD180, MIF, MMP2, FPR2, PPP3CB, FGFRL1, TRIM21, RFXANK, RNASEL, MAPK14, TMEM176B, OGN, ADAMDEC1, OSMR, CSF3R, TASL, CD69, PRSS27, CAMK1, PRG2, IRF4, OPRK1, FGF12, CD244, SMPDL3B, GIT2, MYO9A, PDGFD, CCR4, ACVR2B, LIMD2, UCP2, GDF1, RIN1, IFITM1, IL34, IFNGR2, ADORA3, LILRB1, THSD7A, PLAC9, CX3CR1, TNFRSF10B, HS3ST2, HLX, GNRHR, THEMIS, KRT16, EPSTI1, PLEKHN1, DHRS1, CBL, AR, FGF22, ELN, VEGFC, NR5A2, PDIA2, CXCL16, CREB1, HSH2D, BCL2A1, FBN1, LCK, PSMC2, AHCYL2, H2AC17, PIM2, SPRY1, ADAP2, IL2RB, RGL1, CTSB, APOBEC3C, IL1RAP, LAMC2, IGDCC4, SFMBT2, CCN2, ETS1, SBSN, MS4A14, NRAS, TTC16, APOBEC3D, KCNE4, ALOX5, OASL, SIGLEC7, HMCN1, IL6R, ITGAD, UNC93B1, H3C10, PKHD1L1, IFNE, NCOA2, SUCNR1, NR1H4, TNFRSF21, S100A3, STK33, TMEM47, CXCL11, RXRA, CCR9, SIGLEC9, DAXX, CHGB, PSMC1, DYSF, RIGI, GMFG, PSMD11, GNG7, CNTFR, TENT5B, NTRK1, LCP2, DPT, IL2RG, C3, IL12RB2, STAT5A, FOLR2, IREB2, NDRG1, RTN1, PLEK, SIT1, PTGIR, WFIKKN1, SEMA4A, C11orf21, CD209, PPARG, IKBKE, VIP, AQP9, PLXNB1, BICC1, CD84, PRRX1, PLCG1, AQP1, LRRC25, AVPR1A, VEGFB, ADAT1, NRG3, PROK1, DUOX2, JAG2, LHFPL2, RGS13, WDFY4, ARHGAP18, S1PR4, PAK1, HVCN1, PPP3CA, TMEM233, HRAS, MICA, SLC8A1, TMEM200A, ACSM5, SERPINA3, EP300, LAD1, MET, GFAP, SHFL, PENK, GALR2, CRHR1, RELN, SYTL1, PSMD1, FCRL3, CXCL1, TNFSF10, SEMA4F, CACNA1C, LAG3, RXRB, TMEM156, COL6A1, EREG, TBK1, PROCR, CHST13, SAMD14, C3AR1, TRAF3, ULBP3, HGF, GJD3, TM4SF18, AGT, ARHGAP15, EVPL, ARMH1, PYHIN1, FOXP3, RAF1, LRRC17, LILRA3, CCL3L3, RARRES2, CD7, LTBP3, CIITA, ETV3, PI3, MAN1A1, CSF3, SERPINE1, CCL5, FNDC1, THY1, SOS1, CAV1, NCK1, GAPT, SP1, TRIM61, SACK1A, SPP1, CORIN, AHNAK, BLK, BIRC5, DCBLD1, TNFRSF12A, CLEC14A, PTH2R, ICAM2, CACYBP, MMRN1, SLC2A5, ARAF, PIK3R6, IL6ST, P2RY12, DERL3, CDSN, BMPR1B, LCP1, VIM, THPO, GZMA, BDKRB2, TUBA4A, GPR18, COL15A1, CEACAM4, OPRD1, HYDIN, GHRL, CYTH4, BTN2A2, COLEC12, LDB2, LCNL1, SSTR1, TNFSF15, PSMD3, THBS1, RAD23B, BCL2L14, NCKAP1L, IL11, SIGLEC11, CD28, NR3C2, SH2D2A, COL4A1, ITGB3, CMTM3, ARG2, IFNAR2, NR0B1, AMPH, SCARF1, RBM38, PSMD6, RBP1, FAM168A, CASP5, HCST, GPR183, LGR6, CALD1, ITGA11, ZEB1, GNAI2, FAM3B, ENPP2, IL17D, KCNK13, HLA-DQB1, DKK1, PTGER3, PMP22, LIPA, IRAG2, PSMC5, PODN, APOE, TLR8, GPR132, PDK1, XPNPEP2, BMP2, FLT4, PLEKHO2, HSD17B14, ATP8A1, LCN12, POU2AF1, IL13RA1, ASAH1, JSRP1, C1QB, LGR5, GRB2, RHOD, GHR, P2RY11, SEMA5B, ARHGEF6, LRP6, GDF5, ANK2, TMSB10, GIMAP5, H2AC8, SFTPB, COL10A1, THRA, TNFRSF8, RARB, NRG1, VAV1, CRIPTO, QPRT, PPP4C, SIRPG, LCOR, SEMA3C, S100A16, PSMD2, BTN3A3, IL4R, PCYOX1L, PARP14, MEOX2, HLA-DMA, VAMP5, MAPT, ZNF671, SNED1, TREM2, LYPD3, RUNX1T1, HLA-B, TNFRSF11B, IL10RB, GREM1, CD72, WNT5A, MRGPRF, FERMT2, FUT7, PGF, LPL, NR5A1, TBCEL, FGFR2, CD207, AKT3, PPL, LYL1, HLA-DOA, IL13, LMBR1L, RFTN1, HLA-DRB1, HCLS1, RPS6KA4, GNGT2, RETN, OXTR, HDAC1, CCR10, OLFML1, F2RL1, PIK3R2, SEMA3B, ZNF185, RLN2, NOX5, HLA-DQB2, GRAP2, SLAMF6, SON, GDNF, KCNH2, CMTM6, TGFBI, RASSF3, RECK, SIGLEC5, RASGRP1, HLA-DQA2, SLAMF8, SLC12A3, A2M, MAP3K8, S100Z, LAMA4, IL23A, SERPINA1, AMH, ECPAS, FGF17, CLIC5, MAP1LC3C, ASPN, MEF2B, SAMD9, C5AR1, PARP9, N4BP2, COL5A3, FGF1, RASGRP2, EDN2, LUM, SP140, HAMP, ACP5, CYRIA, MPP1, LEPR, GBP2, CLTB, BACH2, PKIB, MS4A1, CCR7, SAMHD1, PI15, ANGPTL6, TRAT1, MPEG1, PTPN6, PLXNB3, HEPH, ZNF620, FGF13, SDC2, GPSM3, NLRP12, CCR6, TLR9, GNAI1, NFYC, KCNAB2, CCL13, AEBP1, PAFAH1B2, ARHGAP30, CD37, ITK, NBEAL1, SYT11, PROM1, TNFRSF17, CYSLTR2, FNBP1, TLR7, MARCO, PARM1, ALDH3B1, PNOC, ZCCHC24, FOS, ACOXL, ADORA2A, KL, S100B, ITGBL1, SLC24A4
Column: 40537_2022_643_MOESM2_ESM.xlsx-Table_S3-Immune-related_genes
Caption: Cruz, Xena Functional Genomics Explorer (https://xenabrowser.net/datapages/) (Additional file 1: Table S1 and Additional file **2**)  Additional file 2: Table S2. The clinical information of TCGA cohort. Table S3. Immune-related genes. Table S6. Differentially expressed genes between responders and non-responders in pre-anti-PD-1 treatment samples. Table S7. Differentially expressed genes between responders and non-responders in post-anti-PD-1 treatment samples

Paper: PMC9281265 (part 1 of 2)
